Paper: PMC5996825
Gene lists read by software from the paper's tables and supplementary files (Rummagene). Names were converted to human gene symbols, whatever the organism studied; row order is not kept.

Column: Table_2.XLSX-Hoja1-Candidates_genes_for_language_disorders_dyslexia_and_SLI
Caption: in broader cognitive disorders, particularly, autism and schizophrenia, as discussed in (36–38) (Supplementary Table **2**)  The whole set of genes important for language used for the in silico analysis with String 10.5  Click here for additional data file
Genes (31): ARL17A, ARL17B, ATP2C2, AUTS2, CDK11A, CDK11B, CEP63, CMIP, CNTNAP5, CYP19A1, DIP2A, DNAAF4, ERC1, FOXP1, FOXP2, GABARAP, GRIN2A, GRIN2B, KIAA0319, LRRC37A, MRPL19, NEGR1, NFXL1, NOP9, PCNT, ROBO1, ROBO2, S100B, SEMA6D, SETBP1, ZNF385D

Column: Table_2.XLSX-Hoja1-Unnamed_5
Genes (149): ABL1, AKT1, ANAPC10, APOE, ARHGAP32, ARHGEF6, ARX, ASCL1, ASPM, AUTS2, BAZ2A, BCL11B, BGLAP, BMP2, BMP7, CAPN15, CBL, CDC42, CDC42BPB, CDC42EP4, CDH1, CDKN1A, CEBPB, CEP192, CITED2, CKAP5, CLOCK, CNTNAP2, CREBBP, CTNNB1, DCC, DIP2A, DISC1, DISP1, DLL1, DLX1, DLX2, DLX5, DLX6, DNAAF4, DUSP1, DYRK1A, EGFR, EGR1, ELAVL2, ELP4, EMX2, EP300, ERBB4, ETV4, EXOC6B, FEZF2, FGF7, FGF8, FGFR1, FLNA, FMR1, FOXA1, FOXA2, FOXG1, FOXO1, FOXP1, FOXP2, GAD1, GADD45G, GBX2, GLI3, GTF2I, GTF3C3, HES1, HOXA2, HRAS, ITGB4, KATNA1, KDM5B, LHX2, MAPK1, MAPK14, MECP2, MEF2A, MET, NCAM1, NCOA6, NFASC, NKX2-1, NODAL, NOTCH1, NOVA1, NR1H2, NRG1, NRG3, NTN1, OTX2, PAK5, PAK6, PARP1, PAX3, PAX6, PCDH11X, PCM1, PCNT, PCSK7, PDX1, PIN1, PITPNA, PLAUR, POU3F2, PQBP1, PTEN, PTPRB, PVALB, RELN, ROBO1, ROBO2, RUNX1, RUNX2, RUNX3, SATB2, SFRP2, SHH, SIRT1, SIX3, SLIT1, SLIT2, SLITRK3, SMAD9, SMURF1, SOX10, SOX2, SOX3, SPAG5, SPP1, SRGAP2, SRGAP3, SRPX2, TBR1, TLE2, TLE3, TP53, TSC1, USF1, USH2A, VCAM1, VCAN, VDR, WNT5A, YAP1, ZBTB20, ZEB2
